Paper: PMC12534490 (part 4 of 4)
Source: Rummagene, which extracts columns of genes from supplementary tables. Genes are given as human symbols even where the study used another organism, and not in the table's order.

Column: 41598_2025_20307_MOESM1_ESM.xlsx-Table_S6-CD4_c5_CTL
Genes (50): ATP5F1E, GZMA, CXCR6, HMGB2, NKG7, HLA-DPA1, EMB, S100A10, ANXA2, ID2, S100A6, CD52, AHNAK, S100A4, ALOX5AP, PRF1, GLUL, HLA-DRB1, PARP8, GZMH, RBPJ, CLIC1, CD63, CYBA, COTL1, CLU, HOPX, ITGB2, CCL4, LCP1, CCL5, SH3BGRL3, HLA-DPB1, XCL1, C12orf75, ATP5MG, CD99, LGALS1, GZMK, CTSW, ITGB1, GNLY, GZMB, APOBEC3G, S100A11, HLA-DRA, HLA-DRB5, ANXA1, CST7, CXCR3

Column: 41598_2025_20307_MOESM1_ESM.xlsx-Table_S6-CD4_c6_Tn_FHIT
Genes (40): ATP5PO, LDHB, KLF2, APBA2, MAL, ATM, CCR7, DONSON, RASGRP2, NPM1, FHIT, ADTRP, TXK, NOP53, LDLRAP1, UBA52, TOMM7, RACK1, VAMP2, MYC, RIPOR2, AIF1, ACTN1, TMIGD2, SH3YL1, NOSIP, TRABD2A, TSHZ2, LEF1, KLF3, ABLIM1, PLAC8, SELL, EIF3E, UQCRB, FOXP1, TLE5, TCF7, C1orf162, EEF1B2

Column: 41598_2025_20307_MOESM1_ESM.xlsx-Table_S6-CD4_c7_Tn_TCEA3
Genes (49): FBL, TCF7, CDC25B, UXT, NOP53, TRAF3IP3, TCEA3, TXK, BIN2, SH3YL1, TRABD2A, FLT3LG, CCR7, STMN3, SMDT1, LEF1, SELL, PLAC8, TLE5, EIF3E, KLF2, ACTN1, VAMP2, RIPOR2, NOSIP, RASGRP2, CD48, LDLRAP1, DONSON, ATM, SH3BP5, EEF1B2, ALKBH7, CCND3, PSIP1, C1orf162, MAL, BIN1, MYC, EIF3L, AIF1, ADD3, NUCB2, LDHB, SELENOH, GPSM3, EIF2S3, SPINT2, FHIT

Column: 41598_2025_20307_MOESM1_ESM.xlsx-Table_S6-CD4_c8_Tf17
Genes (50): CACYBP, SOX4, LGALS1, KIAA0319L, PKIG, ALOX5AP, FKBP4, IL17F, ANXA5, JAML, CXCR6, SLC1A4, PHLDA1, GNA15, CAPG, CLDND1, LGALS3, SPOCK2, KLRB1, GAPDH, AHR, BHLHE40, ATP2B4, NCDN, MSC, DNAJA1, RBPJ, SQSTM1, PLIN2, PDCD4, TNFRSF18, LPXN, HSPA8, LMO4, ZEB2, H2AZ1, S100A4, TANK, HSP90AA1, IL17A, ADAM19, RORA, CCL20, CTSH, HSP90AB1, CCR6, CCL4, TIFA, GNLY, FURIN

Column: 41598_2025_20307_MOESM1_ESM.xlsx-Table_S6-CD4_c9_Tn_TCF7_SLC40A1
Genes (49): TRABD2A, NOSIP, PLAC8, TRAF3IP3, ADD3, TC2N, SELL, CISH, SORL1, LDLRAP1, EEF1B2, INPP4B, S1PR1, SARAF, TESPA1, RASGRP2, ITGA6, TCF7, SUN2, CCND3, TMEM123, TLE5, MAL, C1orf162, GIMAP5, ACTN1, TXK, FHIT, NOP53, SLC40A1, LEF1, RIPOR2, LDHB, CD48, CCR7, ARHGAP45, STMN3, KLF2, FLT3LG, ARHGAP15, TMC8, EEF1G, DGKA, SCML4, ABLIM1, GPSM3, RASA3, ATM, IFITM1

Column: 41598_2025_20307_MOESM1_ESM.xlsx-Table_S6-CD8_c0_t_Teff
Genes (50): FTH1, IL7R, RGCC, CD69, BTG1, TSC22D3, EIF1, BTG2, CREM, FOSB, FAM177A1, TUBB4B, VIM, YPEL5, JUND, TNFAIP3, EZR, UBE2S, METRNL, SLC2A3, XCL2, REL, FOS, MCL1, CD44, GPR183, ANXA1, ZFP36L2, LMNA, JUNB, DUSP2, TUBA4A, KLF6, CMC1, XCL1, ZNF331, TENT5C, NR4A3, PIK3R1, DUSP1, TTC19, GZMK, MYADM, SRGN, NR4A2, CXCR4, ATP1B3, CSRNP1, PDE4B, ZFP36

Column: 41598_2025_20307_MOESM1_ESM.xlsx-Table_S6-CD8_c1_Tex
Genes (49): CXCR6, TNFRSF9, BATF, TIGIT, CTLA4, IFNG, HAVCR2, FKBP1A, LAYN, GALNT2, LAG3, CXCL13, CTSD, CD82, CD27, HLA-DRB1, GEM, CD63, CCL3, PDCD1, RGS2, PRF1, VCAM1, SIRPG, ENTPD1, NKG7, DUSP4, ETV1, RBPJ, PTMS, ZBED2, GAPDH, GNLY, PKM, ACP5, RGS1, TNFRSF18, KIR2DL4, TIMD4, ALOX5AP, LYST, GZMB, SNAP47, KRT86, CD7, HLA-DRA, CCL4L1, PHLDA1, ITGAE

Column: 41598_2025_20307_MOESM1_ESM.xlsx-Table_S6-CD8_c10_Teff_CD244
Genes (46): NKG7, KLRG1, TPST2, STOM, MATK, ARPC5L, HCST, POLD4, PSMB10, CMC1, DENND2D, CD244, PLEK, EOMES, PPP1CA, GIMAP5, SLAMF7, CNN2, NHERF1, SASH3, PTGDR, SARAF, IFITM1, ZAP70, FCRL6, MYO1G, GBP5, PTPN6, PPP1R18, PTPRCAP, CISD3, IL16, LIME1, CSK, ITGB2, GZMM, TBC1D10C, RBL2, SAMD3, LAT, TRAF3IP3, INPP4B, FGR, LCP2, TC2N, CORO1A

Column: 41598_2025_20307_MOESM1_ESM.xlsx-Table_S6-CD8_c11_Teff_SEMA4A
Genes (43): JUND, DENND2D, JAK3, FOSB, SLC20A1, CD27, JUNB, TUBA4A, GIMAP5, ZNF331, CCR5, C6orf62, NPIPB5, EEF1G, TOX, ITM2C, RSRP1, LMNA, SRSF6, INPP4B, ITM2A, NPIPB3, PVRIG, CPNE1, NLRC5, MYADM, PTPRCAP, FOS, PIP4K2A, KLRK1, NPIPB4, SRPRA, SEMA4A, TUBB4B, RGCC, GZMK, CHI3L2, SARAF, HFE, DENND1C, MATR3, FCMR, SKIL

Column: 41598_2025_20307_MOESM1_ESM.xlsx-Table_S6-CD8_c12_Trm
Genes (45): STING1, PIK3IP1, UBL3, PDE7A, SCML4, DDX17, PRDM1, TOB1, TXNIP, MDM4, LAPTM5, ITGA1, H1-10, NCOR2, GNAS, IL7R, EEIG1, IKZF3, CXCR4, KLRD1, IKZF1, ETS1, RORA, PIP4K2A, STT3B, KLF13, MDFIC, BTG1, ERN1, FKBP5, CDV3, TSC22D3, KLRB1, CD81, RBMS1, EAPP, JAML, HNRNPL, GNAI2, CPNE7, BCL11B, FYB1, ANKRD28, OGA, GPR171

Column: 41598_2025_20307_MOESM1_ESM.xlsx-Table_S6-CD8_c13_Tn_TCF7
Genes (45): PABPC4, EEF2, KLF2, UBALD2, TPT1, LTB, NHSL2, FOXP1, CCR7, LDLRAP1, FCMR, MLXIP, TCF7, SATB1, FBL, RASGRP2, TMEM123, TIPIN, NBEAL1, ARHGAP45, BCL11B, NACA2, SORL1, POU2F2, PABPC1, EEF1B2, RCAN3, CD48, RIPOR2, ATM, LEF1, ETS1, TLE5, RACK1, SELL, MLLT6, GRK2, TXNIP, NOSIP, NOP53, ACTN1, LDHB, TRABD2A, NAP1L1, MAL

Column: 41598_2025_20307_MOESM1_ESM.xlsx-Table_S6-CD8_c2_Teff
Genes (50): PLEK, TPST2, KLF3, DSTN, PATL2, GNLY, SAMD3, ADRB2, PRF1, FCRL6, TBX21, MYO1F, CX3CR1, PLAC8, LAIR2, RIPOR2, SH3BP5, NKG7, S1PR1, TTC16, ZEB2, GZMH, PXN, ADGRG1, KLRG1, C12orf75, SPON2, S100A4, EFHD2, ASCL2, MYO1G, S1PR5, KLRD1, BIN2, FGFBP2, EMP3, TGFBR3, RORA, CD300A, C1orf21, FGR, FLNA, LGALS1, ITGB2, CD320, HOPX, FCGR3A, ITGB1, TTC38, MATK

Column: 41598_2025_20307_MOESM1_ESM.xlsx-Table_S6-CD8_c3_Tn
Genes (49): SPINT2, RACK1, SELL, SH3YL1, RGS10, NOSIP, PFDN5, S100B, KLF2, TRABD2A, AIF1, MAL, SERINC5, RCAN3, TMEM123, EEF1A1, PABPC1, LTB, CD55, UQCRB, NPM1, FOXP1, EEF2, NOP53, EIF3L, TXK, TPT1, PASK, CCR7, LEF1, FLT3LG, MYC, EIF3E, SMDT1, NELL2, NACA, EEF1B2, C1orf162, EIF3H, LDHB, ARMH1, DONSON, UBA52, TCF7, LDLRAP1, NAP1L1, ACTN1, RASGRP2, IL7R

Column: 41598_2025_20307_MOESM1_ESM.xlsx-Table_S6-CD8_c4_Tstr
Genes (50): NEU1, MRPL18, FOSB, STIP1, HSPA1A, SOD1, FKBP4, DNAJB6, DUSP1, ATF3, AHSA1, HSPA6, UBC, DNAJB4, TSPYL2, TNFSF14, HSP90AA1, ZFAND2A, GADD45B, ANKRD37, BAG3, CHORDC1, DNAJA1, HSPH1, FOS, NR4A1, HSPE1, SERPINH1, DNAJB1, EGR1, TNF, IFNG, HSP90AB1, IER5, RGS2, CKS2, HSPA1B, DEDD2, TNFSF9, HSPB1, UBB, PPP1R15A, DNAJA4, DOK2, TCP1, HSPD1, CACYBP, JUN, HSPA8, RHOB

Column: 41598_2025_20307_MOESM1_ESM.xlsx-Table_S6-CD8_c5_Tisg
Genes (49): BST2, TNFSF10, TYMP, MX1, CMPK2, RIGI, SAMD9L, IFI44L, IFI16, CXCL13, DDX60, IFI6, UBE2L6, OAS3, EPSTI1, ISG15, HELZ2, PARP14, NT5C3A, LY6E, RNF213, PLSCR1, IFIT3, MX2, HERC5, IFI27, OASL, DDX60L, STAT1, GBP1, IFI44, USP18, SP110, LAP3, RSAD2, IFIT1, ISG20, PARP9, SAMD9, IFI35, OAS2, IFIT2, LGALS9, EIF2AK2, OAS1, IRF7, SP100, XAF1, TRIM22

Column: 41598_2025_20307_MOESM1_ESM.xlsx-Table_S6-CD8_c6_Tcm
Genes (50): OAZ1, ITM2C, CD28, GPR183, LDHA, EMD, DKK3, NAA50, HLA-B, HLA-A, CST7, TRMO, FYN, TGIF1, SRGN, CMSS1, GGA2, CLDND1, MLLT3, FAM177A1, ATP6V0C, EOMES, VIM, SLC7A5, SLC3A2, FTH1, CCR7, SARAF, GZMK, CCR4, CMC1, CD44, PLP2, CYSTM1, COTL1, CXCL8, CMTM7, AOAH, IL9R, DUSP2, CD5, TRAT1, ATP5MJ, PPP1R14B, EZR, TGFB1, PPP1R16B, EEIG1, CREM, NFATC2

Column: 41598_2025_20307_MOESM1_ESM.xlsx-Table_S6-CD8_c7_p_Tex
Genes (49): GABARAP, CD38, ARPC1B, PPP1R18, GIMAP4, CORO1A, GIMAP5, SASH3, CHI3L2, CLIC1, COTL1, UCP2, LIMD2, RAC2, HLA-DRB5, CADM1, LIME1, NME1-NME2, ZYX, FKBP1A, DENND2D, WDR1, PLEK, POLD4, FXYD2, C12orf75, CD27, PFN1, ARF5, IDH2, FCMR, CD74, ACTB, PYCARD, NUCB2, LAT, SH2D1A, GZMK, HLA-DMA, CAV1, PSMB10, FABP5, HLA-DRA, CNN2, PTPRCAP, RNASEK, ACTG1, PPP1CA, MYL6B

Column: 41598_2025_20307_MOESM1_ESM.xlsx-Table_S6-CD8_c8_Teff_KLRG1
Genes (49): ITGB2, H1-4, FCRL6, KLRF1, PAXX, S1PR5, ADGRG1, TBX21, PLAC8, ATP5MK, PXN, C1orf21, ATP5MC3, CX3CR1, SYNE1, ATP5F1A, SELENOW, TPST2, ATP5F1B, KLRG1, MATK, SAMD3, PLEK, ELOB, PSMB10, PTGDR, SPON2, FYB1, ATP5F1D, ATP5IF1, TTC38, SELENOH, ATP5PB, CDC25B, FCGR3A, APMAP, RASSF1, MYO1G, RIPOR2, SASH3, LGR6, REX1BD, NHERF1, ATP5MC2, ATP5MF, TRIR, FGFBP2, FGR, TGFBR3

Column: 41598_2025_20307_MOESM1_ESM.xlsx-Table_S6-CD8_c9_Tsen
Genes (19): RESF1, SLAMF7, PIP4K2A, C6orf62, NLRC5, KLRC4-KLRK1, HFE, KLRK1, C1orf56, NPIPB4, DDX17, NPIPB5, KLRC4, NPIPB3, HSPA1B, NKTR, HSPA1A, PVRIG, PLCG2

Column: 41598_2025_20307_MOESM1_ESM.xlsx-Table_S6-Mast
Genes (50): LMNA, ANKRD28, CD69, LTC4S, TPSB2, RRAD, MS4A3, RGS13, MS4A2, TSC22D1, TUBA1A, NCOA4, FOSB, TPSAB1, CLU, ACSL4, IL33R, RGS10, MPP1, VWA5A, LAPTM4A, CAPG, HDC, CD9, LMO4, RAB27B, ADCYAP1, HPGDS, CMA1, CD24, NFKBIA, KIT, CSF1, SLC18A2, ANXA1, ARHGAP18, DEFA3, CPA3, HPGD, RHEX, MAOB, GRAP2, AREG, CTSG, CAVIN2, PTGS1, GATA2, RETN, LCN2, RAB32

Column: 41598_2025_20307_MOESM1_ESM.xlsx-Table_S6-Mo_01_CD14
Genes (50): TNFSF13B, DUSP6, SAMHD1, LYZ, MPEG1, CD36, APLP2, S100A6, MARCHF1, STXBP2, MEGF9, S100A9, MNDA, VCAN, ARPC1B, HRH2, RETN, CSTA, CYP1B1, SERPINB1, ASGR1, S100A8, TSPO, CYBB, S100A4, NCF2, CD14, CTSS, TALDO1, FGL2, TKT, KCTD12, PLBD1, POU2F2, RBP7, NUP214, NAIP, LTA4H, C1orf162, CLEC12A, FCN1, CFD, TYROBP, MS4A6A, S100A12, IL17RA, AP1S2, PGD, PYCARD, AIF1

Column: 41598_2025_20307_MOESM1_ESM.xlsx-Table_S6-Mo_02_CD16
Genes (50): CSF1R, POU2F2, LST1, CFD, TYMP, LYPD2, LILRB2, CFP, TCF7L2, VSIR, S100A6, PYCARD, MTSS1, SERPINA1, PSAP, STXBP2, AIF1, CST3, PLAC8, COTL1, LILRA5, CD300E, TKT, PTPN6, SLC7A7, PILRA, LILRB1, MS4A7, C1orf162, CLEC12A, DUSP6, SPI1, NAAA, HCK, FCN1, FGR, MPEG1, CYBB, MAFB, TNFRSF1B, S100A4, LYN, FCER1G, FGL2, CDKN1C, LRRC25, TYROBP, GPBAR1, FCGR3A, CTSS

Column: 41598_2025_20307_MOESM1_ESM.xlsx-Table_S6-Mono_like_01_CD14
Genes (50): HBEGF, AP1S2, THBD, AREG, CCL20, C5AR1, KYNU, ATP13A3, CD93, FCN1, ACSL1, OLR1, IL1B, MPEG1, CD14, TIMP1, SERPINB9, S100A9, MAFB, NLRP3, CXCL2, SERPINB2, PLIN2, ATP2B1, PLAUR, GPCPD1, APOBEC3A, CSTA, EREG, VEGFA, TYMP, CD44, ITGAX, APLP2, THBS1, CTSS, CYBB, TKT, LGALS2, PSAP, AIF1, VCAN, CXCL3, CD300E, DUSP6, SLC11A1, PPIF, LYZ, CFD, SLC43A2

Column: 41598_2025_20307_MOESM1_ESM.xlsx-Table_S6-Mono_like_02_CD16
Genes (50): C5AR1, IFI30, CFD, COTL1, AIF1, FCN1, CD55, FCGR3A, NR4A1, IL1B, LILRA5, LILRB2, SLC7A7, TIMP1, ZFAND2A, SPI1, WARS1, HMOX1, STXBP2, TKT, MAFB, LRRC25, FCER1G, APOBEC3A, SERPINA1, ZEB2, TCF7L2, MTSS1, MS4A7, CTSS, HES4, CTSC, BAG3, PILRA, FGR, LST1, FGL2, CFP, EREG, RNF144B, MT2A, PSAP, CD300E, NLRP3, ZFAND5, TYROBP, CDKN1C, POU2F2, SAT1, LYPD2

Column: 41598_2025_20307_MOESM1_ESM.xlsx-Table_S6-Mono_like_03_CD14CD16
Genes (50): ADA2, PLIN2, CD14, IFI30, GPR183, CD74, HLA-DRB5, CST3, HLA-DPB1, NPC2, AIF1, LGALS2, HLA-DRB1, CYBB, C1QA, HLA-DQA2, IER3, C1orf162, FGL2, GRN, TYMP, HLA-DPA1, TYROBP, MAFB, CPVL, HLA-DRA, SDS, HLA-DQB1, HBEGF, FCN1, IL1B, CEBPD, C1QC, C1QB, CLEC10A, AREG, MS4A7, CD68, HLA-DQA1, LYZ, PSAP, KLF4, HLA-DMB, CSF1R, MS4A6A, EREG, CTSS, HLA-DMA, CTSH, SGK1

Column: 41598_2025_20307_MOESM1_ESM.xlsx-Table_S6-MonoDC
Genes (50): LGALS2, HLA-DQA2, CPVL, HLA-DRB5, CLEC10A, FGL2, S100A4, HLA-DPA1, RPL36A, HLA-DQB1, SAMHD1, CCDC88A, LY86, VCAN, S100A9, FCER1A, HLA-DRB1, LYZ, JAML, CD33, COTL1, RPS10, CIITA, MARCHF1, AP1S2, ARPC1B, EIF3L, MS4A6A, CTSH, HLA-DRA, HLA-DQA1, CFP, POU2F2, KCNK6, FCN1, CST3, ENHO, SLC25A6, CLEC12A, S100A10, TSPO, CD1C, SPI1, HLA-DMB, HLA-DMA, CSTA, GSTP1, CD74, HLA-DPB1, C1orf162

Column: 41598_2025_20307_MOESM1_ESM.xlsx-Table_S6-Mph_01_MARCO
Genes (50): CCL3, CD163, CFP, CD5L, FCGRT, SDC3, NPC2, SLC40A1, FOLR2, PDK4, VCAM1, SELENOP, LGMN, MT2A, PLD3, MRC1, CXCL12, MS4A7, CTSL, C1QA, ADAP2, MSR1, CTSS, AXL, CTSB, FCGR3A, FUCA1, CREG1, MAFB, HMOX1, VSIG4, APOE, FTL, MS4A6A, C1QB, CETP, LYVE1, AIF1, C1QC, CPVL, CD68, MARCO, LILRB5, MPEG1, MS4A4A, FCER1G, CFD, CST3, BLVRB, LIPA

Column: 41598_2025_20307_MOESM1_ESM.xlsx-Table_S6-Mph_02_CCL20
Genes (50): CD68, IER3, LGALS3, FTL, VEGFA, CXCL3, CTSL, SLC11A1, IL1B, SDS, PLAUR, ISG15, SLC16A10, HMOX1, IFI6, LYZ, RETN, CXCL2, CXCL10, TYMP, S100A10, OLR1, INHBA, CTSD, NUPR1, EREG, FBP1, CXCL5, MARCO, MAFB, SERPINB2, CSTB, CCL2, AREG, VCAN, TIMP1, CCL7, GPNMB, MMP19, CD44, PLIN2, FCER1G, SPP1, IL1RN, CCL20, CTSB, UPP1, ABL2, COXFA4L3, CCL3

Column: 41598_2025_20307_MOESM1_ESM.xlsx-Table_S6-Mph_03_SPP1
Genes (50): MMP9, GLUL, PLA2G7, NPC2, CSTB, SLC16A10, TREM2, CCL3, HK2, PSAP, LGALS3, RNASE1, CREG1, CXCL2, PLIN2, LIPA, FTL, TGFBI, GRN, CD68, ABL2, BLVRB, LGALS1, SPP1, GPNMB, CTSZ, MMP12, ACP5, CTSD, CXCL3, ABCA1, CCL20, LGMN, SCD, PLD3, CCL18, HMOX1, CCL2, NUPR1, APOC1, FABP5, CTSB, MT1G, MSR1, CTSL, PLTP, CAPG, APOE, APLP2, SDS

Column: 41598_2025_20307_MOESM1_ESM.xlsx-Table_S6-Mph_04_TREM2
Genes (50): OLR1, MAFB, HLA-DRB5, LGALS3, CD14, CTSD, RGS1, LYZ, MSR1, CTSZ, LGMN, HLA-DMB, APOC1, TGFBI, HLA-DRB1, CXCL9, HLA-DMA, CD9, CTSB, CAPG, CTSL, TYMP, FCGR3A, HMOX1, APOE, PLD3, C1QA, SDS, FCGR2A, SGK1, C1QB, RNASE1, HLA-DPA1, TMEM176B, C1QC, HLA-DQA1, CXCL10, CD68, CD74, GRN, GPNMB, IL4I1, SPP1, TREM2, PSAP, NPC2, HLA-DRA, NUPR1, MS4A6A, FTL

Column: 41598_2025_20307_MOESM1_ESM.xlsx-Table_S6-Mph_05_IL1B
Genes (50): IL1B, CTSB, CTSD, MS4A4A, MSR1, NR4A2, SDS, SLC40A1, FABP5, GPR183, CD68, FTL, BLVRB, PLA2G7, MS4A7, GPNMB, CTSL, GRN, LGMN, CXCL2, ATF3, HLA-DRB1, CD14, CD163, FCGR2A, CCL18, C1QA, LIPA, CCL3L1, CD74, IER3, CXCL3, CCL4, CTSZ, HLA-DPA1, NPC2, CCL3, FOLR2, CD83, CCL4L2, C1QC, PSAP, RNASE1, SELENOP, C1QB, HLA-DRA, DAB2, APOE, PLD3, APOC1

Column: 41598_2025_20307_MOESM1_ESM.xlsx-Table_S6-Mph_06_CXCL9
Genes (50): TYMP, GRN, LIPA, FOLR2, TMEM176B, CD14, CTSZ, NPC2, SLC40A1, HLA-DMA, GBP1, CXCL9, LYZ, CCL3, C1QC, MMP9, CTSB, MS4A6A, HLA-DRB1, CTSD, HLA-DQA1, PLD3, IL1B, FTL, CD68, MS4A4A, APOC1, HLA-DRA, PRDX1, RNASE1, MS4A7, HLA-DQB1, PSAP, LGMN, HLA-DPB1, HLA-DRB5, C1QB, GPNMB, APOE, CXCL10, IL4I1, HLA-DMB, HLA-DPA1, SELENOP, CD5L, CST3, IER3, C1QA, CD74, CTSC

Column: 41598_2025_20307_MOESM1_ESM.xlsx-Table_S6-Mph_07_SLC40A1
Genes (50): MAFB, APOE, HLA-DRA, FTL, FOLR2, MRC1, HLA-DPA1, HLA-DQA1, C1QC, HLA-DMB, FCGRT, SELENOP, HLA-DMA, CPVL, APOC1, NPC2, CREG1, GPR34, HLA-DRB1, ADAP2, CTSZ, HLA-DRB5, LIPA, BLVRB, MS4A4A, CSF1R, PSAP, CD68, CTSB, CD163, GRN, GPNMB, CTSD, LGMN, RNASE1, C1QB, SLCO2B1, STAB1, HLA-DPB1, CD74, CST3, MSR1, CD14, SLC40A1, MS4A7, MS4A6A, PLD3, C1QA, DAB2, CCL3

Column: 41598_2025_20307_MOESM1_ESM.xlsx-Table_S6-Mph_08_APOE
Genes (50): SELENOP, CREG1, RNASE1, PLD3, CSTB, HMOX1, FTL, C1QA, MS4A7, LGALS3, PSAP, LGMN, BLVRB, HLA-DRA, LIPA, MT1G, APOC1, PRDX1, NPC2, CTSZ, MSR1, DAB2, CAPG, SPP1, MS4A6A, CD68, CD14, FABP5, CTSL, HLA-DMA, FOLR2, APOE, CD74, C1QB, TMEM176B, CXCL10, LYZ, SLC40A1, FCER1G, CTSD, CTSB, GPNMB, GRN, AIF1, HLA-DPA1, NUPR1, C1QC, MS4A4A, TYROBP, TREM2

Column: 41598_2025_20307_MOESM1_ESM.xlsx-Table_S6-Mph_09_STMN1
Genes (50): STMN1, C1QA, CAPG, TYMS, UBE2C, CTSB, TGFBI, DAB2, MT1G, CYBB, GPNMB, CTSD, SELENOP, BLVRB, LGALS1, VSIG4, FTL, NPC2, C1QB, PLD3, CDK1, APOE, SPP1, CD163, H2AZ1, MKI67, MS4A4A, TREM2, TOP2A, TUBB, LGMN, APOC1, C1QC, CD14, FABP5, PSAP, TUBA1C, TUBA1B, MS4A6A, CCL3, HMGN2, MSR1, CTSZ, GRN, CD74, PCLAF, STAB1, RNASE1, FOLR2, CD68

Column: 41598_2025_20307_MOESM1_ESM.xlsx-Table_S6-Neu_01_MMP8
Genes (50): HBB, CEACAM8, CKAP4, MMP8, OLR1, LTA4H, MCEMP1, CYP4F3, VNN1, MMP9, ORM1, S100A8, ARG1, CAMP, CYBB, LYZ, SAA1, LTF, CLC, S100P, FCN1, CRISP3, MNDA, CDA, ANXA3, CLEC12A, ITGAM, BASP1, CD24, S100A12, GCA, PYGL, UGCG, PGLYRP1, HP, S100A9, C3AR1, PADI4, BPI, CPNE3, TSPO, RFLNB, CD177, NCF1, PLBD1, TFF3, RETN, RGL4, OLFM4, LCN2

Column: 41598_2025_20307_MOESM1_ESM.xlsx-Table_S6-Neu_02_S100A12
Genes (50): S100A8, CMTM2, RIPOR2, FCGR3B, PYGL, CLEC4E, S100A12, LILRB3, LRRK2, TALDO1, NCF1, SORL1, GCA, S100P, MEGF9, RGS18, VNN2, LBR, QPCT, RNF149, FPR1, CSF3R, IL1R2, MGAM, STEAP4, CR1, CYP4F3, LST1, EVI2B, ACSL1, H3-3A, MNDA, MME, PROK2, S100A9, S100A11, CDA, MMP9, ENTPD1, SLC25A37, S100A6, IL17RA, ANP32A, NAMPT, ALOX5AP, CXCR2, FKBP5, IFITM2, TMEM154, SELL

Column: 41598_2025_20307_MOESM1_ESM.xlsx-Table_S6-Neu_03_ISG15
Genes (50): FKBP5, CSF3R, IFIT3, IFITM1, FCGR3B, SLC25A37, S100A12, SMCHD1, ANP32A, MX1, SORL1, IFITM2, RNF149, TXNIP, CMTM2, GCA, EVI2B, VNN2, LRRK2, MNDA, IL1R2, TLR2, TREM1, MX2, RGS18, MEGF9, HERC5, SELL, SMAP2, LILRB3, RSAD2, MME, TNFSF13B, LST1, CXCR2, ACSL1, FPR1, H3-3A, TMEM154, S100A8, NAMPT, IFIT1, CTSS, IFIT2, NCF1, FPR2, S100A9, CLEC4E, RIPOR2, YPEL3

Column: 41598_2025_20307_MOESM1_ESM.xlsx-Table_S6-Neu_04_TXNIP
Genes (50): NCF2, CSF3R, LST1, NAMPT, SELL, FPR2, YPEL3, LRRK2, ACSL1, CLEC4E, RNF149, CPPED1, FCGR3B, S100A9, FPR1, SORL1, IFITM1, MXD1, TMEM154, VNN2, IFITM2, RIPOR2, TREM1, MEGF9, TLR2, CMTM2, MNDA, EVI2B, SMAP2, KCNJ2, S100A8, H3-3A, LILRB3, P2RY13, MME, SMCHD1, CSF2RB, CXCR2, GCA, ANP32A, IL1R2, TXNIP, RGS18, CTSS, SLC25A37, FKBP5, IRS2, CELF2, ITM2B, CLEC7A

Column: 41598_2025_20307_MOESM1_ESM.xlsx-Table_S6-Neu_05_ELL2
Genes (50): S100A12, PLAUR, IL1R2, IFRD1, IFITM2, G0S2, ABHD5, C5AR1, SLC11A1, IRAK3, BASP1, TREM1, FTH1, SAMSN1, CEBPB, VNN2, ELL2, SLC25A37, CSF3R, SMCHD1, USP10, PHACTR1, IVNS1ABP, LITAF, PROK2, AQP9, S100A8, RILPL2, ACSL1, SRGN, SYAP1, RNF149, FRMD4B, S100P, SLA, NAMPT, FPR1, CPD, SAT1, TMCC3, CLEC4E, CXCL8, MXD1, RGS2, BCL2A1, PRKDC, PTGS2, S100A9, CD55, CMTM2

Column: 41598_2025_20307_MOESM1_ESM.xlsx-Table_S6-Neu_06_PTGS2
Genes (50): PHACTR1, TREM1, ACSL1, PTGS2, TRIB1, LCP2, IL1RN, PLAUR, LITAF, C5AR1, MXD1, CPD, AQP9, IVNS1ABP, NR4A3, SLC25A37, PLEK, PPIF, TNFAIP3, GLUL, NAMPT, DUSP1, CXCR2, BASP1, IFRD1, FPR1, IL1B, PROK2, G0S2, CSF3R, GPR65, ICAM1, CMTM2, TAGAP, CXCL8, CEBPB, RGS2, FCGR3B, IFITM2, VNN2, CD55, FTH1, CXCL1, SRGN, HCAR3, MNDA, OSM, BCL2A1, PTPRE, NFKBIZ

Column: 41598_2025_20307_MOESM1_ESM.xlsx-Table_S6-Neu_07_APOA2
Genes (50): TNFAIP6, FCGR3B, APOA2, PTGS2, RNF149, AQP9, OSM, ALB, MNDA, S100A9, CMTM2, IVNS1ABP, LITAF, SLC25A37, PROK2, CXCR2, CEBPB, FPR1, C5AR1, RGS2, FTH1, SERPINA1, IFITM2, PLAUR, CD55, AMBP, NAMPT, BASP1, TRIB1, MXD1, FABP1, PLEK, CXCL8, BCL2A1, GCA, SRGN, GLUL, SAMSN1, APOA1, CSF3R, G0S2, APOB, TREM1, CXCL1, PHACTR1, PPIF, ACSL1, RBP4, APOC3, APOH

Column: 41598_2025_20307_MOESM1_ESM.xlsx-Table_S6-Neu_08_CD74
Genes (50): S100A11, CCL3L1, LST1, ZFYVE16, MCEMP1, FCER1G, BCL2A1, FCGR3B, GBP1, IER3, COXFA4L3, TREM1, GLUL, GK, FTH1, CXCL8, ZNF267, G0S2, PPIF, S100A9, BRI3, MXD1, LCP2, AQP9, TRIB1, PI3, TNFAIP6, LITAF, MAP1LC3B, SLPI, CMTM2, CEBPB, OSM, HCAR3, PLEK, ASAH1, KATNBL1, ICAM1, H3-3B, PLAUR, IFITM3, SLC25A37, IFITM2, PHACTR1, CCRL2, VEGFA, ALOX5AP, CCL4L2, SRGN, NAMPT

Column: 41598_2025_20307_MOESM1_ESM.xlsx-Table_S6-Neu_09_IFIT1
Genes (50): CXCL8, MXD1, IFIT1, ALOX5AP, GBP5, FCGR3B, PLEK, VEGFA, PLAUR, CCL4L2, HCAR3, OSM, ICAM1, CCR1, IFITM3, TAGAP, PTGS2, TNFSF13B, NAMPT, MX1, CXCL1, COXFA4L3, MX2, CCL3L1, IFI6, GBP1, IFIT2, H3-3B, IER3, IFITM2, FTH1, SAT1, IL1RN, HES4, LCP2, AQP9, CCRL2, TNFAIP6, PHACTR1, HERC5, ISG15, RSAD2, PLAU, BCL2A1, G0S2, TNFSF10, LITAF, PPIF, IFIT3, FFAR2

Column: 41598_2025_20307_MOESM1_ESM.xlsx-Table_S6-Neu_10_SPP1
Genes (50): BCL2A1, ATP6V0B, LCP2, PI3, SPP1, DDIT3, SLPI, COXFA4L3, MCEMP1, MXD1, SPINK1, CCL4L2, TNFAIP6, CXCL1, CCL3L1, ERO1A, IER3, NSMAF, PHACTR1, NFKBIA, BNIP3L, KATNBL1, G0S2, HCAR3, VEGFA, CEBPB, PLAUR, TREM1, NAMPT, IVNS1ABP, SNX10, ASAH1, CXCL8, BRI3, EGR1, CCRL2, KRT18, FTH1, PPIF, UBE2B, CD83, S100A11, LGALS3, OSM, SLC25A37, ALOX5AP, MAP1LC3B, FCER1G, CYSTM1, KRT19

Column: 41598_2025_20307_MOESM1_ESM.xlsx-Table_S6-Neu_11_CCL4
Genes (50): COXFA4L3, MXD1, PI3, FCER1G, EGR3, SLPI, PLAUR, TNFAIP2, ALOX5AP, BCL2A1, AQP9, PLEK, EGR1, CXCL2, PPIF, ICAM1, IL1A, TNFAIP6, TANK, CXCL8, IER3, CLEC4E, OLR1, KDM6B, CCRL2, OSM, CCL20, CCL3, IL1RN, PLAU, G0S2, CEBPB, LITAF, CD83, CCL4L2, NFKBIZ, CCL3L1, NAMPT, ARL5B, NFKBIA, LCP2, CXCL1, PHACTR1, FTH1, IL1B, BRI3, VEGFA, TNFAIP3, PTGS2, CCL4

Column: 41598_2025_20307_MOESM1_ESM.xlsx-Table_S6-DC_01_CLEC9A
Genes (50): TSPAN33, C1orf162, S100B, TMSB4X, RGS10, CLNK, CST3, CPNE3, SLAMF7, NAAA, RAB7B, PPA1, CD74, GSTP1, IRF8, SHTN1, GPR157, DNASE1L3, CADM1, TXN, CCND1, CPVL, MPEG1, XCR1, LGALS2, HLA-DQA2, WDFY4, LYZ, CTSZ, SNX3, RAB32, HLA-DMB, CLEC9A, C1orf54, BATF3, HLA-DQA1, PPT1, LSP1, FGL2, IDO1, HLA-DPA1, HLA-DRA, S100A10, HLA-DPB1, NAP1L1, HLA-DMA, HLA-DRB5, HLA-DRB1, HLA-DQB1, TACSTD2

Column: 41598_2025_20307_MOESM1_ESM.xlsx-Table_S6-DC_02_CD1C
Genes (50): HLA-DMB, ARL4C, MS4A6A, CD1C, FCER1A, RNASE6, C1orf162, PLD4, LYZ, ITGAX, FGL2, HLA-DPA1, HLA-DQB1, CEBPD, INSIG1, IFI30, CPVL, HLA-DRB5, HERPUD1, FCGR2B, CD1E, CIITA, HBEGF, HLA-DRB1, HLA-DQA2, CST3, TYMP, SAMHD1, ATP1B3, SGK1, TAMALIN, NR4A3, CTSH, COTL1, AREG, CLEC10A, GPR183, CD74, LGALS2, MAT2A, GPAT3, PPA1, JAML, HLA-DPB1, CD86, HLA-DMA, HLA-DQA1, HLA-DRA, CSF2RA, SDS

Column: 41598_2025_20307_MOESM1_ESM.xlsx-Table_S6-DC_03_LAMP3
Genes (50): HLA-DQA1, EBI3, DUSP5, LGALS2, ALDH2, RAB9A, RASSF4, CCL17, POGLUT1, GPR183, MARCKS, RGS1, CD74, CCL22, HLA-DPA1, CD83, HLA-DQB1, KIF2A, CXCL9, CCR7, BASP1, HLA-DPB1, DAPP1, LAMP3, MARCKSL1, GSTP1, NCCRP1, HLA-DRB1, LSP1, CD40, CSF2RA, NUB1, FSCN1, TXN, IDO1, GPX4, MGLL, PPA1, ID2, SYNGR2, CCL19, GRSF1, HLA-DRA, GPR157, TUBA1C, TYMP, CTSH, TMSB10, TNFAIP2, BIRC3

Column: 41598_2025_20307_MOESM1_ESM.xlsx-Table_S6-DC_04_CD207
Genes (50): SYNGR2, HLA-DPB1, CD74, CST3, HLA-DRA, CD1E, CD1A, GPR183, FCER1A, HLA-DQB1, HLA-DRB1, PLEK2, FCGBP, TACSTD2, COXFA4L3, HPGDS, C1QC, CKLF, LTB, IL18, AXL, LST1, SERPINF1, PPM1N, ALOX5AP, HLA-DMA, CTSH, HLA-DQB2, HLA-DMB, S100B, CD207, GSN, HLA-DRB5, NDRG2, RGS10, CSF1R, HLA-DQA1, YWHAH, SPI1, CPVL, CAPG, AIF1, MS4A6A, CD86, HLA-DQA2, PKIB, HLA-DPA1, IL22RA2, CLDN1, CD1C

Column: 41598_2025_20307_MOESM1_ESM.xlsx-Table_S6-DC_05_LILRA4
Genes (50): PPP1R14A, REL, IL4I1, HLA-DRA, PLAC8, TXN, NR4A3, SOX4, CD86, HLA-DQA1, AREG, PLD4, HLA-DPA1, TAMALIN, CST3, ATF5, COTL1, JAML, IRF8, METRNL, HLA-DMB, IRF4, HERPUD1, ARL4C, EZR, CCDC50, IL3RA, CD74, CHMP1B, LTB, BID, HLA-DMA, SPIB, SYNGR2, HLA-DPB1, GPR183, ETV3, PPA1, PTGDS, LILRA4, HLA-DQB1, IFI30, RAB11FIP1, HLA-DRB1, HLA-DQA2, ACOT7, HLA-DRB5, S100B, CD83, SERPINB9

Column: 41598_2025_20307_MOESM1_ESM.xlsx-Table_S6-DC_06_STMN1
Genes (50): UBE2C, CST3, SDS, GPR183, MS4A6A, TUBA1B, MKI67, CD1E, HLA-DQB1, HLA-DQA1, FCER1A, CTSH, PKIB, TYMS, CAPG, HMGN2, CD1A, CKS1B, CENPF, AIF1, CLEC10A, HLA-DRB5, HLA-DPA1, HLA-DMA, INSIG1, IFI30, YWHAH, AREG, HLA-DPB1, TOP2A, H4C3, LYZ, COTL1, S100B, H2AZ1, STMN1, CPVL, DUT, CD74, TUBB, HLA-DQA2, HMGB2, HLA-DMB, HLA-DRB1, FCGBP, CD1C, PCLAF, TK1, HLA-DRA, AP1S2

Column: 41598_2025_20307_MOESM1_ESM.xlsx-Table_S6-ecm_myCAF
Genes (39): ITGBL1, LRRC15, ELN, P3H4, CNN1, OLFML2B, PLPP4, COL14A1, NBL1, ASPN, COMP, MMP23B, CILP, FNDC1, CREB3L1, SEPTIN11, GXYLT2, FBN1, GRP, COL11A1, P3H1, SFRP2, THY1, LOXL1, P4HA3, FIBIN, CILP2, CCDC80, LRRC17, COL8A1, COL10A1, ISLR, COL3A1, SULF1, SPON1, ADAM12, CPXM1, COL6A3, MATN3

Column: 41598_2025_20307_MOESM1_ESM.xlsx-Table_S6-detox_iCAF
Genes (26): C7, TNXB, CYGB, GDF10, CCL2, IL6, C16orf89, HSPB6, FBLN5, PLA2G2A, CHRDL1, SLIT3, OGN, PTX3, CXCL12, PAMR1, PI16, CCN5, CXCL3, ZBTB16, DCN, FXYD1, PLAC9, ADH1B, RSPO3, FGF7

Column: 41598_2025_20307_MOESM1_ESM.xlsx-Table_S6-IL_iCAF
Genes (32): CCL8, NR2F1, TAC1, GADD45G, VEGFD, CEBPA, ZBTB16, FMO2, GMFG, KDM6B, PTGS2, IL6, TNFRSF10D, CYGB, CXCL12, FBLN5, CCL2, COLEC12, ITM2A, LAMC3, FXYD1, PID1, PLPP3, DLK1, PDGFD, CAPN6, LSP1, F10, SNAI1, SCARA5, C7, VCAM1

Column: 41598_2025_20307_MOESM1_ESM.xlsx-Table_S6-TGFβ_myCAF
Genes (28): TGFB3, OLFM2, COL3A1, THBS4, CILP, THY1, COL10A1, COMP, LOXL1, ID4, EDNRA, HES4, LAMP5, TGFB1, SEPTIN11, OLFML2B, CST1, TNFAIP6, TMEM204, ELN, LRRC17, HTRA3, CST2, INAFM1, NKD2, TNN, GGT5, COL6A3

Column: 41598_2025_20307_MOESM1_ESM.xlsx-Table_S6-wound_myCAF
Genes (34): COL8A1, COL3A1, COL11A1, OGN, GRP, NEXN, PTGER3, SFRP2, IGF1, PDGFRL, FIBIN, IGF2, SFRP4, COMP, CILP, ID4, OMD, ITGBL1, ELN, COL14A1, TMEM119, KERA, DPT, DCN, CPXM2, CCDC80, FBLN2, ASPN, CCN5, CILP2, SMOC2, GAS1, RARRES2, MMP23B

Column: 41598_2025_20307_MOESM1_ESM.xlsx-Table_S6-IFNγ_iCAF
Genes (22): CCL2, COLEC12, EMILIN1, CYP7B1, VCAM1, GGT5, CCL8, RBP5, F10, CXCL10, CYP1B1, CXCL11, IL34, PLXDC1, ABI3BP, EGFLAM, TNFRSF4, CXCL13, CXCL9, CXCL3, CCL19, C7

Column: 41598_2025_20307_MOESM1_ESM.xlsx-Table_S6-CAF_S1
Genes (96): GAS1, FAT4, ABI3BP, SYNDIG1, CAPN6, NEGR1, UST, CCDC80, SFRP4, ADH1B, CST2, ISLR, COL3A1, PI16, GREM1, COL6A3, FBLN5, DIO2, PTX3, PRICKLE1, NOX4, TNNT3, SLC1A7, ZFHX4, CCN5, JCAD, GABRB2, STMN2, FLRT2, PDGFRA, COMP, ADH1C, F13A1, PRDM6, AOX1, GRIA3, PTGS2, HS3ST3A1, DCHS1, ABCA9, SFRP2, PLA2G2A, EPYC, DPP4, HTRA3, PODN, COL6A6, FBN1, PTGFR, CHRDL1, GALNT12, FGF7, BEND6, LAMA2, FLNC, RSPO3, LIPG, SCARA5, MFAP4, OMD, CXCL12, GXYLT2, SORCS2, CPZ, P4HA3, SEMA3D, SPON1, GDF10, LSP1, KCNK2, DPT, CILP, CEMIP, WNT2, OGN, CPXM2, LRRC15, FGL2, CNTN3, IGFL2, FHAD1, KERA, ADAMTSL1, CD177, TMEM176B, DCN, PDGFRL, BMPER, GALNT15, FNDC1, DNM3, CST1, COL10A1, CCL11, COL11A1, CLCN4

Column: 41598_2025_20307_MOESM1_ESM.xlsx-Table_S6-Normal_Fibroblast
Genes (130): COX4I2, KCNAB1, WNT11, CADM3, ZNF839, TPSB2, DGKB, PID1, PPP1R1A, KRT222, G0S2, KCNA2, RET, HRCT1, CA3, CD14, AKR1C4, ZNF304, NPR1, SLC16A12, SMOC1, FAM162B, DNASE1L3, SLC1A2, TNMD, FHL5, LRAT, CD34, CYP4X1, DPY19L2, EBF2, NTN1, PLIN1, SCARA5, HBB, FBLN5, PRG2, ADAMTS5, HBA2, VIT, HIGD1B, VWF, CYP4B1, CLEC3B, NPY1R, WDR17, LRP1B, CIDEC, TRHDE, FRMPD1, HBA1, LMO3, ANKRD31, COL21A1, CDHR3, ACSM5, SERINC4, SLC7A4, TPSAB1, S1PR1, DACT2, KLF2, ACACB, AQP7, CYP3A5, ATP1A2, CDH6, CYP4F12, ASPA, SGCA, CHRDL1, CDHR4, HBD, CAVIN2, LIFR, SEMA6C, SLC2A4, PXDNL, GDF10, TNNT3, PCOLCE2, ZDHHC11, FNDC5, REEP1, GHR, ATOH8, TNXB, CD36, SH2D1A, PGM5, BMP5, CAB39L, PPARG, FAM241A, ATP8B4, SCN4B, CCDC69, ESAM, MLXIPL, CTSG, KANK3, IL33, TCF7L1, PLIN4, ECM2, NEGR1, FZD4, SPAG17, SEC14L5, SPRR2F, VIPR1, ADRB1, SCARF1, GPD1, C1QTNF7, TEF, STEAP4, CYP21A2, SLC8A1, VSIG10L, AGTR1, NOVA1, ARHGAP6, FAM180B, SLC19A3, NTN4, EBF3, SCN4A, DGAT2, F10
